Paper: PMC3420248
Source: Rummagene, which extracts columns of genes from supplementary tables. Genes are given as human symbols even where the study used another organism, and not in the table's order.

Column: 1471-2164-13-213-S5.xls-Muscle_related-Additional_file_5_Common_DE_genes_related_to_muscle_development_in_AA_and_BJY
Caption: muscle development (34 in BJY, 39 in AA) and genes related to lipid metabolism (**5**)  Additional file 5Common DE genes related to muscle development or lipid metabolism in AA and BJY  Click here for file
Genes (18): MYBPC2, MYH4, MYL10, TGFA, KCNMA1, MYBPC1, FGF4, MYO15A, CTNNB1, CAPZA2, MYL3, WNT4, HSPB2, MYH7B, MYO1F, NRG1, MYL2, AGRN

Column: 1471-2164-13-213-S5.xls-Lipid_Related-Additional_file_5_Common_DE_genes_related_to_lipid_metabolism_in_AA_and_BJY
Genes (28): ACSL1, OSBP2, SNX30, PLA2G4A, RARRES2, FDFT1, ACSS2, PSAP, FABP1, CETP, SNCA, CPTP, ACBD7, APOH, HADHA, FABP3, SNX27, NAAA, PTEN, PLA2G7, APOA4, SNX4, ATP9A, PMP2, PLCXD2, GDPD5, RXRA, PPARGC1A

Column: 1471-2164-13-213-S1.xls-Common_DE_probes-Unnamed_15
Caption: Divergence of breast growth rates in BJY and AA chickens are shown in Table **1**  Additional file 1Annotation and changing of 1746 common DE genes in AA and BJY chickens  Click here for file
Genes (496): SASH3, GATA3, PLXNA2, FAM20A, UBR1, GABRA1, SEC14L5, ACTG2, ACHE, ATP6V1G3, GPR39, PHOSPHO1, ACVR2B, STARD9, BCL2, FBP1, USP15, BLK, LINGO1, GGT7, PCMTD2, ANO8, MYPN, RSPO2, TRIM39, POPDC3, WNT5A, PALD1, SYNPR, LRRC3B, PSAP, MEX3A, AKR1D1, PPM1J, CUBN, RNF152, SULT1E1, RSPO3, DLX5, SOBP, IL17RD, TNNT3, ACYP2, BDNF, SLC9A8, PLA2G4A, RGS1, COL16A1, TMPRSS7, SLC2A3, OLFML3, MYO1F, JMJD6, TBC1D8B, COCH, ECHS1, CRISPLD1, DNER, WDTC1, SPON2, ELAVL3, CADM1, POLA1, EDARADD, AFF4, PTPRF, VDR, PAX2, TXNDC9, ZNF365, WBP1L, SNRNP25, SMYD2, PTEN, SLC16A7, FREM1, OIT3, EPHB2, CSF2RA, RAB40B, FABP3, AKAP12, EGFLAM, PCDHGC3, FAM168A, UBE2R2, CCM2, ASB14, LITAF, BTBD9, LAMB2, TRAF1, OLFM1, GUCD1, PRKAG3, GPR174, PIK3R1, BMERB1, CCDC92, TM6SF1, NOTUM, FUT7, ASB13, EIF5, TOB1, WDR37, STYK1, SCN4B, MYH7B, ACSL1, KIF21A, CCDC69, ANKS3, APOH, FST, CST7, SNX4, FSAF1, LY96, NUF2, CNST, HADHA, EEF1A1, SPP1, PRDM4, NETO2, CRTAP, GPR65, TIFA, UBASH3A, ATP6V0D2, GPX8, FDFT1, FEM1A, ITFG1, RNF14, SFRP4, LAG3, ARAP2, ADAMTS6, TCEA2, IL2RG, IGHMBP2, MYL2, PTN, MATN2, PRAM1, IKZF1, SLC60A2, SNX30, PEX7, BZW2, ITPR3, IKBIP, CELF2, FUNDC2, JPH1, ME1, ABCF3, BCL2L1, UBAC1, LRRC8D, ALG6, NOCT, CRP, PVALB, PPP1R1C, ATG10, TUBA4A, LPXN, PALMD, B2M, MCM2, PRLR, SNX1, RHPN1, LDHB, ART1, SPAG17, CD3E, WNT4, SCOC, TOB2, HMGA2, EAF2, ADGRA1, AGRN, JMJD4, RNF216, SDK2, CTNNB1, SMARCA1, HOXA6, PCDH18, ATIC, OSBP2, PPARGC1A, RUFY3, CCR8, KCNMA1, NUDT19, RNF4, SELENON, TRAF6, CCDC6, PJVK, PUDP, RGN, HOMER3, SOX8, IL10RB, NAAA, CCND3, IDNK, GBGT1, ACBD7, UBXN2A, STK25, SBNO2, HCLS1, PHYH, GKAP1, LAMB1, GCNA, CNR1, NRBF2, AGPAT5, NEBL, SEMA3B, IL15, WIPI1, TAL2, SNX27, STBD1, FLRT2, CAPZA2, HDAC10, SH3BP5, COPS8, S100A11, SETD7, PITX2, TMEM248, SLC2A12, YWHAQ, MAPK8, CD5, ZFPM2, PSTPIP1, AHSG, CDH1, BEST3, ABCD2, OTUD6B, CUL5, LETM1, SLC39A13, CAPNS1, BTN1A1, NRP2, ABCC8, AKAP1, ETV5, EPHX2, MID1IP1, SIX2, MYOZ3, PYCR3, PHPT1, CXADR, SAMSN1, LMX1A, RIMKLB, ZPLD1, TAP2, DGLUCY, GDF3, PLCXD2, SLC19A1, EDIL3, CTTNBP2, PRXL2A, CPM, FLRT3, CD9, CNOT9, KLF5, CIRBP, STK17A, GAL, ATP9A, RCBTB2, LGALS3, ABAT, HSPB2, TCEANC, C1QTNF3, MYBPC1, PRPS2, MYO15A, EIF2S2, CMBL, LGALS2, FAM114A2, HESX1, DUSP22, ZZEF1, DISP1, SMCR8, HBA1, CSRNP3, UGT8, CCDC28A, METTL6, CNOT4, SOS2, SLCO5A1, SH3BGR, SMPD2, SRGAP1, TMEFF2, ARL11, TENM2, PHKB, MAK, RAB33B, HPD, GDPD5, POMGNT2, RARRES2, MACROH2A2, IL12RB2, ENTREP1, USP32, KCND2, TBPL1, AANAT, METTL8, PIK3R5, PATZ1, GTF2H1, MYL3, ECM2, PLA2G7, DENND1B, MYH4, ATP1B4, MBP, SLC35G1, DOCK2, PLLP, BPNT2, LMOD2, GAL3ST2, CAV2, CHAMP1, NID1, GPATCH11, KPNA1, MMP9, TNFRSF11B, RHOQ, ENPP4, SS18L1, CSRP3, MFHAS1, RPL3, TGFA, RUNX3, RASSF5, GLS, SDR42E1, ERBB3, SVIL, IL7, E2F8, DENND2A, ACTRT2, IL10RA, NAALAD2, RAPGEF1, USF3, RAB44, ACKR3, LSM5, ZAP70, RGS18, RELN, DPP10, NDST4, HPX, GZMA, LAPTM4B, RABEPK, CYP27A1, RPS27L, BIRC2, SHISA2, CPTP, RGS14, TPPP, PRTG, CCDC124, CCDC127, TMEM164, EPB42, KLHL28, PMP2, FBXO22, NRG1, DET1, TBC1D16, SCG5, CCNE1, FGF4, SNCA, VPS37B, TNXB, VCPIP1, MSC, TRIM2, TMEM171, DOK5, GNRH1, PTPRG, NT5DC1, SDHAF3, KMT5A, GSTA3, NFYC, ABCF2, LMCD1, MTCL1, MYCN, FABP1, CETP, REPS2, HAGH, PPM1E, ADGRL3, LRRC8B, CCL5, ICOS, APOA4, CD3D, JAK3, SANBR, SLITRK2, MYL10, IRF4, TSPAN7, AXIN2, EPHA3, LMO7, ALKBH4, COPS2, MAL2, UBR3, PHKA1, DCAF12, LPAR6, SLC25A42, PSPH, NEFL, IDE, TBX22, ACSS2, ABI3, HIPK2, TFAM, TMEM120A, INCENP, ARIH2, KCTD3, ARMC8, NTRK3, NRSN1, RXRA, GART, COL4A6, ABCG1, SYNM, MYBPC2, DNAJC2, IL20RA, HHIPL2, CD8B, TIMM8A, TECTA, HFM1, PLPP3, NAA16, OCRL, C7orf25, GLRX, ADAM22

Column: 1471-2164-13-213-S4.xls-DEGs_related_to_muscle-Unnamed_7
Caption: of deposition. The GO-term analysis showed that known DE genes related to muscle development (3**4**)  Additional file 4Key genes related to lipid metabolism and muscle development in AA chicken  Click here for file
Genes (38): MYH4, HSPB2, AGRN, PAX3, KCNMA1, TGFA, MYL3, CAPNS1, WNT4, MYBPC1, MYOZ3, MYH7B, BMP2K, MYL10, MYO1F, BMP4, FGF4, PGK1, MYO15A, FGF16, ADORA2B, MYF5, CAPZA2, CTNNB1, MYH10, MYH6, GDF3, NRG1, GATA6, FKBP1B, CAPZA1, GSC, FGFR2, MYOZ1, MYL2, MPRIP, TTN, MYBPC2

Column: 1471-2164-13-213-S4.xls-DEGs_related_to_lipid-Unnamed_7
Genes (63): PIP4K2A, ACSS2, APOA4, SNX3, FABP3, FDFT1, SNCA, CRABP1, MVD, ACSL1, NACA, RARRES2, SGPL1, HADHA, CPTP, ATP9A, PLCXD1, RBP7, RXRA, SNX30, FABP1, PMP2, PTGS2, CETP, ACAA1, PSAP, ACBD7, IDI1, DAGLB, PLCXD2, GATA6, SNX4, CRYL1, SNX27, FABP6, UCP3, CYP26A1, PLA2G4A, APOH, OSBP2, PLTP, NAAA, HMGCLL1, ACOX2, THRSP, EPB41, IAH1, THBS1, ACSS1, GDPD5, ACAD9, PLA2G7, ACAA2, FDPS, PPARGC1A, TPI1, ACOT8, CYP11A1, NR2E1, SH3PXD2B, PTEN, PLIN2, CH25H

Column: 1471-2164-13-213-S3.xls-DEGs_related_to_muscle-Unnamed_9
Caption: of deposition. The GO-term analysis showed that known DE genes related to muscle development (**3**)  Additional file 3Key genes related to lipid metabolism and muscle development in BJY chicken  Click here for file
Genes (32): CTNNB1, AGRN, TGFA, MYL10, MYBPC1, KCNMA1, ANKRD1, MYO1F, BARX2, MYBL2, ELN, MYCN, MYH7B, MYBPC2, PLN, MYH4, FGF1, FGF4, HSPB2, GDNF, MYO15A, WNT4, MYL4, CAPZA2, MYL3, PLG, NRG1, FGFR1, CENPF, FGF7, TMOD1, MYL2

Column: 1471-2164-13-213-S3.xls-DEGs_related_to_lipid-Unnamed_9
Genes (52): APOH, SNX4, RARRES2, BRCA1, PLA2G7, RXRA, NR3C2, ACSL1, PTEN, FABP3, SNX27, ACSL4, YWHAH, SNX30, PLEK, CEBPB, APOA4, SNAP91, ACBD7, CYP17A1, ETFDH, CETP, FABP1, OSBP2, PLA2G4A, PLCXD2, SNCA, FABP5, CPTP, DBI, ACADL, PLCL2, RBP1, HADHA, SNX17, GDPD5, EHHADH, PMP2, NAAA, PPARGC1A, ADIPOR2, CHRM4, LDLR, ACSS2, ACSF3, FDFT1, PSAP, ALB, SNX1, DGAT2, CD36, ATP9A

Column: 1471-2164-13-213-S7.doc-0-Gene
Caption: or just outside the exon/exon junctions and specificity was determined with BLASTN (Additional file **7**)  Additional file 7Selected qPCR primer sequences and accession numbers  Click here for file
Genes (18): DGAT2, FABP5, MYBPC1, RBP7, THRSP, FABP1, RBP1, FABP3, CPTP, SNX4, MYH4, FGF4, FGF7, PLTP, ACSF3, DCK, RXRA, PGK1

Column: 1471-2164-13-213.nxml--Breed
Caption: in BJY were negatively correlated (p < 0.05) with that of muscle development (Table **4**)  Key genes1related to breast muscle development or lipid metabolism in two breeds of chickensBMP2KCAPNS1GDF3CH25HHMGCLL1NACARBP7RCJMB04_10b24RCJMB04_13o20SGPL1SH3PXD2BSNX3THBS1THRSPUCP3ANKRD1CENPFELNFGF7FGFR1PLGMYBL2MYCNYWHAHNR3C2LOC416618EHHADHETFDHMYBPC1CETPGLTPD1SNX4
Genes (13): PLTP, FGF4, MYL10, DGAT2, RXRA, ACSF3, RBP7, TEAD1, DCK, FABP1, PGK1, FABP5, MYH4

Column: 1471-2164-13-213.nxml--Symbol; 1471-2164-13-213.pdf-7-Symbol
Genes (29): MYCN, THBS1, EHHADH, NACA, ETFDH, UCP3, RBP7, CPTP, SH3PXD2B, FGFR1, ANKRD1, SNX3, ELN, SGPL1, CH25H, THRSP, SNX4, MYBL2, GDF3, FGF7, CAPNS1, NR3C2, MYBPC1, YWHAH, CETP, CENPF, HMGCLL1, PLG, BMP2K
